Paper: PMC8304084
Gene lists read by software from the paper's tables and supplementary files (Rummagene). Names were converted to human gene symbols, whatever the organism studied; row order is not kept.

Column: ijms-22-07390.nxml--Expressed_Protein_Peptide
Caption: UBA5 AD, UFC1, UFM1 and representative LC3/GABARAP proteins (Figure 2A, Supplementary Figure S2A–D and **Table 2**)  Thermodynamic parameters of the interactions between UBA5 C-terminal regions and UBA5-interacting proteinsUFM1UFC1GABARAPL2GABARAPLC3BLC3AUBA5 AD1–330Ub
Genes (10): GABARAP FLT3LG UFC1 GABARAPL2 MAP1LC3B MAP1LC3C UFM1 MAP1LC3A CD1D GABARAPL1

Column: ijms-22-07390.nxml--Proteins
Genes (6): UFM1 MAP1LC3A GABARAPL2 UFC1 GABARAP MAP1LC3B
